Paper: PMC9021921
Gene lists read by software from the paper's tables and supplementary files (Rummagene). Names were converted to human gene symbols, whatever the organism studied; row order is not kept.

Column: fgene-13-801056.nxml--Genes
Caption: 177 genes were downregulated, while another two genes were upregulated in the high-risk group (**Table 5**)  DEGs between the low- and high-risk groups in the TCGA cohortCORO1AICOSADAMDEC1UBASH3ASLPIIL2RGLTBKLHDC7BCD6GZMACD247GBP4CYBBZAP70LGALS9CCL18SLAMF8EEF1A2GBP1P1IDO1APOESPI1CPB1CCL4C1SPTGDSRAC2IGHDBIN2CCR5GPR171S1PR4AOAHCST7HLA-DPB1TNFRSF17HCP5CD3ESPOCK2SELPLGNKG7S100A8LTFCARD16IGLV1-44IGHG1S100A9GZMBHLA-DRAS100A7CD79AFDCSPIGHV1-69HLA-DPA1TNFRSF1BTRACACKR1SELLGZMMLCKHLA-DQA1CXCL10SIT1PRF1C1QCLAG3CCL2APOL1IL18HLA-FCTSWRARRES1IGKCLAMP3BCL2A1CD79BFERMT3IGHMIL2RBCXCL9C1QBNAPSBSIRPGIL32SASH3TIGITMS4A1CASP1CD7CXCR6HCSTEBI3IL7RSLAMF7IRF8HLA-DQB1HLA-DMBEVI2BSPNHLA-DMATAP1PLA2G2DCYTIPCXCL13CLEC10AWASHLA-DQB2CD3GIL10RAHCLS1CCL21FPR3SRGNGPR183MAP4K1CD5CD53HLA-DOACD3DGNLYGBP5CXCL11BIRC3C16orf54CD69C1QADOK2CD48FGL2TRAV12-2GIMAP4GBP1TRAT1C3CD37IGLL5IGLV6-57CCL8TYROBPFCER1GCD8AKLRB1CD27MMP7CD52APOC1GIMAP7CXCR3PLEKCCR7GMFGCD2CD96TMC8HLA-BLYZSLAMF6CHI3L1LGALS2ITGB2PTPRCGZMKCSF2RBIL4I1GZMHCCL19HLA-DOBSH2D1ACD38MPEG1CD4HLA-DRB6PSMB9IRF1CD74LAPTM5CTSSAIF1CCL5
Genes (52): AIM2, BAK1, BAX, CASP1, CASP3, CASP4, CASP5, CASP6, CASP8, CASP9, CHMP2A, CHMP2B, CHMP3, CHMP4A, CHMP4B, CHMP4C, CHMP6, CHMP7, CYCS, ELANE, GPX4, GSDMA, GSDMB, GSDMC, GSDMD, GSDME, GZMA, GZMB, HMGB1, IL18, IL1A, IL1B, IL6, IRF1, IRF2, NLRC4, NLRP1, NLRP2, NLRP3, NLRP6, NLRP7, NOD1, NOD2, PJVK, PLCG1, PRKACA, PYCARD, SCAF11, TIRAP, TNF, TP53, TP63

Column: fgene-13-801056.nxml--Gene
Genes (167): ACKR1, ADAMDEC1, AIF1, AOAH, APOC1, APOE, APOL1, BCL2A1, BIN2, BIRC3, C16orf54, C1QA, C1QB, C1QC, C1S, C3, CARD16, CASP1, CCL18, CCL19, CCL2, CCL21, CCL4, CCL5, CCL8, CCR5, CCR7, CD2, CD247, CD27, CD37, CD38, CD3D, CD3E, CD3G, CD4, CD48, CD5, CD52, CD53, CD6, CD69, CD7, CD74, CD79A, CD79B, CD8A, CD96, CHI3L1, CLEC10A, CORO1A, CPB1, CSF2RB, CST7, CTSS, CTSW, CXCL10, CXCL11, CXCL13, CXCL9, CXCR3, CXCR6, CYBB, CYTIP, DOK2, EBI3, EEF1A2, EVI2B, FCER1G, FDCSP, FERMT3, FGL2, FPR3, GBP1, GBP4, GBP5, GIMAP4, GIMAP7, GMFG, GNLY, GPR171, GPR183, GZMA, GZMB, GZMH, GZMK, GZMM, HCLS1, HCST, HLA-B, HLA-DMA, HLA-DMB, HLA-DOA, HLA-DOB, HLA-DPA1, HLA-DPB1, HLA-DQA1, HLA-DQB1, HLA-DQB2, HLA-DRA, HLA-F, ICOS, IDO1, IGLL5, IL10RA, IL18, IL2RB, IL2RG, IL32, IL4I1, IL7R, IRF1, IRF8, ITGB2, KLHDC7B, KLRB1, LAG3, LAMP3, LAPTM5, LCK, LGALS2, LGALS9, LTB, LTF, LYZ, MAP4K1, MMP7, MPEG1, MS4A1, NCOR2, NKG7, PLA2G2D, PLEK, PRF1, PSMB9, PTGDS, PTPRC, RAC2, RARRES1, S100A7, S100A8, S100A9, S1PR4, SASH3, SELL, SELPLG, SH2D1A, SIRPG, SIT1, SLAMF6, SLAMF7, SLAMF8, SLPI, SPI1, SPN, SPOCK2, SRGN, TAP1, TIGIT, TMC8, TNFRSF17, TNFRSF1B, TRAT1, TYROBP, UBASH3A, WAS, ZAP70
